Paper: PMC2743184
Gene lists read by software from the paper's tables and supplementary files (Rummagene). Names were converted to human gene symbols, whatever the organism studied; row order is not kept.

Column: v1.xml-Table_1-Unnamed_0; v1.xml-Table_3-Unnamed_0
Genes (11): CCND1, CCND2, CCND3, CCNE1, CDK2, CDK4, CDKN1A, CDKN1B, CDKN2C, CDKN2D, RB1
